Paper: PMC11731578
Gene lists read by software from the paper's tables and supplementary files (Rummagene). Names were converted to human gene symbols, whatever the organism studied; row order is not kept.

Column: mmc3.xlsx-Table_S10-Unnamed_14; mmc3.xlsx-Table_S10-Unnamed_15
Genes (20): APOLD1, ARHGAP27, ATP5MK, CENPW, CERS5, CHD9, COL9A3, CPEB2, FOXO3, GATAD1, HOXD1, NOB1, P2RX7, PRMT6, RASGRP3, SNX31, ST7L, STRN3, TRIM32, WASHC3

Column: mmc3.xlsx-Table_S11-Unnamed_14; mmc3.xlsx-Table_S11-Unnamed_15
Genes (12): BMP4, C12orf43, HIVEP3, MAT1A, NOB1, NYAP2, PBX3, RPS6KL1, SEPTIN9, SLC39A8, TRIM32, WASHC3

Column: mmc3.xlsx-Table_S12-Unnamed_14; mmc3.xlsx-Table_S12-Unnamed_15
Genes (11): ARPC5L, CPEB2, HIVEP3, HLA-C, HOXD1, IRAG1, PLEKHM1, RHBDL3, TOX3, TRIM32, WASHC3

Column: mmc3.xlsx-Table_S13-Unnamed_14; mmc3.xlsx-Table_S13-Unnamed_15
Genes (5): BMP6, CPEB2, PLEKHM1, SLC39A8, TRIM32

Column: mmc3.xlsx-Table_S14-Unnamed_14; mmc3.xlsx-Table_S14-Unnamed_15
Genes (16): ARHGAP27, AZIN1, BIRC3, CERS5, COL9A3, CPEB2, FOXO3, JAG1, PTPN1, RPA1, RSPO3, SETD9, SNX31, ST7L, STRN3, TOX3

Column: mmc3.xlsx-Table_S15-Unnamed_14; mmc3.xlsx-Table_S15-Unnamed_15
Genes (15): C12orf43, CLXN, CSNK1G3, DDHD1, EIF4ENIF1, EIF4G3, EPS15, ERG, PBX3, PER3, RPS6KL1, SEPTIN9, SLC39A8, TOX3, TRIM32

Column: mmc3.xlsx-Table_S16-Unnamed_14; mmc3.xlsx-Table_S16-Unnamed_15
Genes (5): IRAG1, MICA, PLEKHM1, RHBDL3, TRIM32

Column: mmc3.xlsx-Table_S17-Unnamed_14; mmc3.xlsx-Table_S17-Unnamed_15
Genes (7): FAM76B, MTHFSD, PLEKHM1, SANBR, SLC39A8, TOX3, TRIM32

Column: mmc3.xlsx-Table_S18-Unnamed_14; mmc3.xlsx-Table_S18-Unnamed_15
Genes (20): APOLD1, ARHGAP27, CENPW, CPEB2, DMRTA2, ECM1, FOXO3, GATAD1, HOXD1, INTS11, ITIH3, MKKS, MTSS2, NOB1, P2RX7, RBM38, SLC39A12, UQCC1, WASHC3, YAP1

Column: mmc3.xlsx-Table_S19-Unnamed_14; mmc3.xlsx-Table_S19-Unnamed_15
Genes (9): HIVEP3, KYAT3, NOB1, NYAP2, PACSIN3, SEPTIN9, TMED10, WASHC3, YBEY

Column: mmc3.xlsx-Table_S20-Unnamed_14; mmc3.xlsx-Table_S20-Unnamed_15
Genes (7): ARPC5L, COL21A1, HIVEP3, HOXB3, HOXD1, LTBP4, WASHC3

Column: mmc3.xlsx-Table_S22-Unnamed_9; mmc3.xlsx-Table_S22-Unnamed_10; mmc3.xlsx-Table_S23-Table_S23_Unique_genes_after_mapping_of_lead_SNPs_linked_to_volumes_of_the_whole_brainstem_midbrain_pons_and_medulla_oblongata; mmc3.xlsx-Table_S23-Unnamed_1
Genes (92): APOLD1, ARHGAP27, ARPC5L, ATF1, ATP5MK, AZIN1, BAK1, BIRC3, BMP4, BMP6, C12orf43, CDK6, CDKL1, CENPW, CERS5, CHD9, CLEC18A, CLXN, COL21A1, COL9A3, CPEB2, CSNK1G3, DDHD1, DMRTA2, DOCK5, ECM1, EIF4ENIF1, EIF4G3, EPS15, ERG, FAM76B, FOXO3, FXR1, GATAD1, HIVEP3, HLA-C, HOXB3, HOXD1, HOXD10, HP, INO80C, INTS11, IRAG1, ITIH3, JAG1, KANSL1, KYAT3, LTBP4, MAPT, MAT1A, MED19, MICA, MKKS, MTHFSD, MTSS2, NME1, NOB1, NYAP2, P2RX7, PACSIN3, PBX3, PCNT, PDE3A, PER3, PLEKHM1, PNPO, PRMT6, PTPN1, RASGRP3, RASIP1, RBM38, RHBDL3, RPA1, RPS6KL1, RSPO3, SANBR, SEPTIN9, SETD9, SKAP1, SLC39A12, SLC39A8, SNX24, SNX31, ST7L, STRN3, TMED10, TOX3, TRIM32, UQCC1, WASHC3, YAP1, YBEY

Column: mmc3.xlsx-Table_S28-Unnamed_14; mmc3.xlsx-Table_S28-Unnamed_15
Genes (8): ATF1, ATP5MK, CENPW, FOXO3, GATAD1, HOXD1, MAPT, NOB1

Column: mmc3.xlsx-Table_S29-Unnamed_14; mmc3.xlsx-Table_S29-Unnamed_15
Genes (5): C12orf43, CLEC18A, HIVEP3, SEPTIN9, SLC39A8

Column: mmc3.xlsx-Table_S33-Unnamed_14; mmc3.xlsx-Table_S33-Unnamed_15
Genes (5): C12orf43, CLXN, CSNK1G3, PER3, SLC39A8

Column: mmc3.xlsx-Table_S36-Unnamed_14; mmc3.xlsx-Table_S36-Unnamed_15
Genes (8): DOCK5, FOXO3, GATAD1, ITIH3, JAG1, NOB1, SNX24, UQCC1

Column: mmc3.xlsx-Table_S40-Unnamed_14; mmc3.xlsx-Table_S40-Unnamed_15
Genes (10): APOLD1, ARHGAP27, ATF1, CDK6, CENPW, CPEB2, HOXD10, PCNT, SNX31, ST7L

Column: mmc3.xlsx-Table_S44-Unnamed_14; mmc3.xlsx-Table_S44-Unnamed_15
Genes (7): ARHGAP27, ATF1, CENPW, COL9A3, CPEB2, SNX31, ST7L

Column: mmc3.xlsx-Table_S45-Unnamed_14; mmc3.xlsx-Table_S45-Unnamed_15
Genes (5): CSNK1G3, DDHD1, EIF4ENIF1, RPS6KL1, TRIM32

Column: mmc3.xlsx-Table_S47-Unnamed_14; mmc3.xlsx-Table_S47-Unnamed_15
Genes (6): CPEB2, FAM76B, FXR1, PLEKHM1, SLC39A8, TRIM32

Column: mmc3.xlsx-Table_S48-Unnamed_14; mmc3.xlsx-Table_S48-Unnamed_15
Genes (13): APOLD1, ARHGAP27, CENPW, CPEB2, DMRTA2, GATAD1, HOXD1, INTS11, ITIH3, JAG1, NOB1, SLC39A12, YAP1

Column: mmc3.xlsx-Table_S52-Unnamed_10; mmc3.xlsx-Table_S52-Unnamed_15
Genes (10): CENPW, COL4A4, CPNE1, DIP2B, FAM167A, GATAD1, HEMK2, MRPL21, ST7L, WASHC3

Column: mmc3.xlsx-Table_S53-Unnamed_10; mmc3.xlsx-Table_S53-Unnamed_15
Genes (5): CD164L2, CLEC18A, HIVEP3, MLH3, WASHC3

Column: mmc3.xlsx-Table_S56-Unnamed_10; mmc3.xlsx-Table_S56-Unnamed_15
Genes (7): ATF1, CENPW, FAM167A, JAG1, MRPL21, TRPS1, WNT2B

Column: mmc3.xlsx-Table_S60-Unnamed_10; mmc3.xlsx-Table_S60-Unnamed_15
Genes (22): ADAMTSL4, ATF1, ATP5MK, BIRC3, CLEC18A, COL4A4, CPNE1, FAF1, GATAD1, GATAD2A, HEMK2, IGFBP3, MKKS, NINJ1, PHACTR4, SKAP1, SLC39A12, SMIM38, TLN2, TMEM263, TRPS1, WASHC3

Column: mmc3.xlsx-Table_S61-Unnamed_10; mmc3.xlsx-Table_S61-Unnamed_15
Genes (7): CD164L2, CLEC18A, DDHD1, FAM120A, HIVEP3, PBX3, WASHC3

Column: mmc3.xlsx-Table_S62-Unnamed_10; mmc3.xlsx-Table_S62-Unnamed_15
Genes (8): BCAR1, EPS15, FAM120A, HIVEP3, HLA-DRB1, SHKBP1, SKAP1, WASHC3
